Paper: PMC5936629
Source: Rummagene, which extracts columns of genes from supplementary tables. Genes are given as human symbols even where the study used another organism, and not in the table's order.

Column: 12979_2018_118_MOESM1_ESM.docx-0-Unnamed_1
Caption: Moreover, MIP-**1**  Table S1. Cytokine concentration in the atopic and non-atopic groups. Table S2. Different expression of the measured parameters among the normal age groups (DOCX 16 kb)
Genes (7): CCL17, CCL2, CCL5, IL10, IL4, IL5, IL6
